Paper: PMC13434959
Gene lists read by software from the paper's tables and supplementary files (Rummagene). Names were converted to human gene symbols, whatever the organism studied; row order is not kept.

Column: sj-xlsx-1-jnd-10.1177_22143602251370957.xlsx-Tabelle1-Gene; sj-xlsx-1-jnd-10.1177_22143602251370957.xlsx-Tabelle1-Gene
Genes (43): DYSF, SCN4A, POMT2, TTC19, GAA, BICD2, RYR1, SMAD4, GBE1, FIG4, COL6A3, RAPSN, LAMA2, FKRP, SPAST, SOD1, FA2H, ANO5, RRM2B, FLNC, CYP7B1, MFN2, KIF1A, TRPV4, CACNA1S, CAPN3, ITPR3, PYGM, DNAJB6, POLG, POLR3B, SPG11, MYOT, MYH2, GJB1, ABCD1, VCP, CLCN1, SGCA, BSCL2, MPZ, ACTN2, CPT2
